Paper: PMC4463651
Source: Rummagene, which extracts columns of genes from supplementary tables. Genes are given as human symbols even where the study used another organism, and not in the table's order.

Column: ijms-16-10376.pdf-0-Host_gene
Genes (17): ADAM11, AKIRIN2, AQP12A, ENSA, ESRP2, HNRNPH1, IFRD2, LMNTD2, MSTO1, NDOR1, PDIA2, PLXNA1, PRH1, RECQL4, SAMD14, SIGLEC6, TNFRSF18
